Gene lists read by software from the paper's tables and supplementary files (Rummagene). Names were converted to human gene symbols, whatever the organism studied; row order is not kept.

Genes (7): VPS33A SC5D GEMIN7 SPTAN1 ZMIZ1 NUDT3 SPTBN1
Column: cells-13-00696.nxml-Table_2-Genes

Paper: PMC11049500
